Source: Rummagene, which extracts columns of genes from supplementary tables. Genes are given as human symbols even where the study used another organism, and not in the table's order.

Genes (49): UBE2L6, SERPING1, PARP12, HERC6, LAMP3, ZBP1, RIGI, TREX1, IFI27, OAS2, IFI6, IRF7, LY6E, SCO2, IFI35, MX2, CCL8, IFIT2, TNFAIP6, IFI44, OAS1, HERC5, TOR1B, GBP1, CCL2, ZCCHC2, EIF2AK2, TRIM22, IFI44L, OAS3, DHX58, SAMD9, STAT1, LAP3, RTP4, MX1, IFIT3, ISG15, IFIT1, OASL, XAF1, DDX60, IFIT5, IFITM3, PLSCR1, SIGLEC1, IFIH1, TDRD7, RSAD2
Column: srep26437-s2.xls-Table_S1_genelist_Woods_2013-H1N1
Caption: Supplementary Information

Genes (48): IFIT2, XAF1, APOL6, HERC5, ATF3, TNFAIP6, IRF7, LY6E, ZBP1, TRIM22, HERC6, IFI44L, STAT1, EIF2AK2, PLSCR1, MX2, TNFSF10, RSAD2, MX1, IFI35, UBE2L6, ISG15, PARP12, IFIT3, IFIH1, IFITM3, SERPING1, OAS2, LAP3, IFIT5, GBP1, DDX60, OAS1, CXCL10, CCL2, SIGLEC1, IFIT1, RTP4, IFI27, RIGI, LAMP3, SCO2, ZCCHC2, IFI6, IFI44, OASL, TOR1B, OAS3
Column: srep26437-s2.xls-Table_S1_genelist_Woods_2013-H3N2
Caption: Supplementary Information

Paper: PMC4872221
